Paper: PMC6411696
Gene lists read by software from the paper's tables and supplementary files (Rummagene). Names were converted to human gene symbols, whatever the organism studied; row order is not kept.

Column: fonc-09-00126.nxml--Antigen
Caption: above challenges, including targeting more restricted T cell antigens like CD30, CCR4, and CD37 (**Table 1**)  ♢Targetable antigens in T-cell malignancies and their expression in normal and malignant cellsPAN-T CELL ANTIGENSCD5CD7CD3ANTIGENS WITH RESTRICTED EXPRESSIONCD30TRBC1(TCR)CCR4CD4CD37
Genes (6): CD5, CD4, CCR4, CD7, CD37, TNFRSF8
